Gene lists read by software from the paper's tables and supplementary files (Rummagene). Names were converted to human gene symbols, whatever the organism studied; row order is not kept.

Genes (27): OCIAD2, CSRP2, C12orf75, CDKN2B, CSRP1, KRT18, SDC2, FERMT2, SRP9, FHL1, DSTN, MEST, CNN1, IER3, RBM3, ARID5B, HES4, TAGLN2, MYL9, MSC, DSP, PALLD, NREP, C1orf198, PTMA, PRSS23, SHISA2
Column: 11357_2023_829_MOESM4_ESM.xlsx-down-DE_analysis_of_T0vsT1_and_T1vsT2_Subset_of_genes_with_consistent_DECREASE_in_expression

Genes (92): NQO1, HSPB1, PSMA3, PDIA6, SERPINH1, TATDN1, MYL12B, MYL12A, TKT, MFAP2, RNH1, RPL7, GSTO1, MAGED2, LDHB, LMNA, SPON2, TIMP1, PSMA4, SLC3A2, HERPUD1, SSBP1, SFRP2, TUBA1A, EIF3M, RSL24D1, PHGDH, ESD, NUPR1, DAD1, TRIB3, GHITM, INSIG1, GDF15, AEBP1, ANXA1, SCD, ANXA2, ENO1, CRYAB, CALM2, IMPDH2, PDIA3, FOXS1, EIF4A1, PSMA1, PPP1R15A, CCT4, PRDX1, ACAT2, HSPA8, EEF2, COL6A3, UBC, ALDOA, POSTN, GDI2, SKP1, PRDX6, POMP, FDFT1, ACTG2, LUM, CCN2, BGN, CCT8, NNMT, COL12A1, SPCS2, PRMT1, FABP5, PSMB1, FDPS, APOE, DDIT4, XBP1, HSP90B1, TUFM, KCNG1, COL11A1, EIF3E, LAPTM4A, MVD, PSMB5, NPC2, SPARC, HSPA5, SCG5, PPIC, ACTA2, IGFBP7, TGFBI
Column: 11357_2023_829_MOESM4_ESM.xlsx-transition-T1up-DE_analysis_of_T0vsT1_and_T1vsT2_Subset_of_genes_with_TRANSIENT_INCREASE_in_expression_at_T1

Genes (34): RPL37, ATP5IF1, RPS10, KTN1, EIF2AK4, RPS21, UQCRQ, MT1E, PPDPF, RRBP1, MIF, TRAPPC1, RPL37A, ATP5F1E, RPS29, SOCS1, ARL4C, MT-ND1, FILIP1L, MXD4, RPLP2, TMA7, TAF10, NDUFB1, RPS16, NAA38, MRPL33, CCDC85B, OST4, IGFBP5, GPX1, RRAS, RPL22L1, CDC42
Column: 11357_2023_829_MOESM4_ESM.xlsx-transition-T1down-DE_analysis_of_T0vsT1_and_T1vsT2_Subset_of_genes_with_TRANSIENT_DECREASE_in_expression_at_T1

Genes (557): UBE2D2, RBM8A, HNRNPA0, DDX46, BCL7C, YWHAZ, PFN1, PDLIM2, DCTPP1, ACOT7, EIF1, STMN1, COX17, NDUFB6, SMARCB1, TUBB6, XTBD1, PCLAF, DYNC2I2, ANKRD1, HRAS, KCNMA1, CAVIN3, HNRNPA2B1, STOML2, CMSS1, MARCKSL1, DRAP1, NDUFA6, LMNA, TPX2, RPL21, SLC7A5, PTTG1IP, PPDPF, MSMO1, PARK7, C12orf75, SLIRP, CENPK, FN1, MAD2L2, CCN1, CALD1, PPP1R14B, FXYD6, CHCHD2, SMC4, PSMC5, POLR2E, SIGMAR1, SNRPD1, AAMDC, RNF26, DLG1, GLRX5, SAT1, COL3A1, LOXL2, SRP9, TK1, SMC2, MTDH, FABP5, FBN1, ARL6IP4, TIMM10, TECR, SNRPA, LSM4, TUBG1, PHF19, NDUFS6, CHCHD3, HNRNPA3, PSMB3, MEA1, EIF5, EDIL3, ARPC5L, FSCN1, RHNO1, NHP2, SNRPG, PSMB6, PSMA7, CEMIP, HERPUD1, BANF1, FSTL1, TYMS, GINS2, RPS19BP1, ENY2, COL4A2, TRA2B, JPT1, NUDCD2, BGN, KPNB1, ACTB, FLOT1, ATP5MC3, HNRNPA1, PRDX2, PTMA, VKORC1, YBX1, TMEM237, CDK2AP2, SPARC, CD320, NAA38, HNRNPH3, SNRNP25, CALM2, MRPL23, AMIGO2, COL5A2, MT-ND3, SOX11, PALLD, SCG2, CHLSN, YWHAQ, CCDC80, CFL1, KPNA2, PGP, REEP4, SNRPF, COPRS, LUM, CLIC1, RHEB, NREP, HNRNPAB, UBC, NME1, PDAP1, CARHSP1, RPA3, MMP1, LSM6, EIF4A2, SNRPD3, CDKN3, CCNB2, TMEM14B, PLAUR, IER2, ANP32E, CKAP2, TRIB3, PPP4C, AXL, LSM7, SSRP1, PPIH, FOSL1, TOMM40, SLC25A5, BCL2L12, SNRPE, PGAM1, ARHGAP29, CENPW, RHOC, RPS4Y1, CALR, CDKN2B, CD99, ARPC1A, PTK7, DIAPH3, DHFR, CTNNAL1, TPM4, HMGA1, LMCD1, RAN, SVIP, PHLDA1, TEX30, PPP1CA, IFT25, EBNA1BP2, UHRF1, DUT, ATF4, HMG20B, COTL1, ILF2, RCAN1, PAPPA, TPRKB, IGFBP5, TCP1, SNAI2, PTTG1, ITGB1, YWHAH, POSTN, MANF, LYPD1, TAGLN2, TUBB, UBB, WDR54, GGH, G0S2, ARHGDIA, ARID5B, FABP3, MICOS10, RUVBL2, SUMO2, SRSF9, SMAGP, NUDT1, PEBP1, PITPNC1, ZWINT, TMSB15A, SIVA1, LGALS1, ACTG2, EIF4B, FRMD6, SNRPB, HSPA5, QPRT, GPNMB, BUB3, TPI1, MT2A, FBN2, CD59, KNSTRN, MRPL12, H2AZ2, PTX3, S100A16, DDIT3, MCM7, TMEM160, SNRPC, H2AC6, DBI, TNFRSF12A, TUBB4B, RRM2, MLF2, RNPS1, CENPN, COL6A1, SERPINH1, CDK4, COL1A2, RPL39L, NELFE, UBE2C, DCTN3, CENPF, LSM3, MRPL51, HNRNPD, MAD2L1, CKS1B, CCPG1, LRR1, APP, HELLS, RRM1, GRN, ARPC2, TNC, HMGN2, PPM1G, UBE2T, HMGB3, CDC25B, IFITM3, NTAN1, HSBP1, GTF2A2, CDKN1A, ZNF511, POP7, SKA2, COL1A1, HNRNPC, UBE2E3, HSPE1, POLE3, PCBP1, ATP6V0B, TPM3, GREM1, EPAS1, SFRP1, SDF2L1, SRI, ACTA2, UQCC3, CBX1, HNRNPR, IDH2, SRM, H1-10, ANAPC11, RAD23A, HMGB2, CBX3, METTL26, HOMER3, ARL6IP1, ANAPC15, RPL26, DEK, FTL, ITGAV, POLR2F, H3-3A, SMS, DPYSL2, TGFB2, PCNA, IGFBP3, ZMAT3, NNMT, SAC3D1, DAB2, COMMD4, PDIA6, MRPL52, CDCA4, CDC20, H2AZ1, CENPV, UBE2L3, UBE2S, POLR3K, CDK6, HNRNPDL, APOE, MZT2B, SET, DYNLL1, MT1E, CKLF, AURKAIP1, RPL39, ZNF706, SRSF7, PSAP, TM4SF1, FILIP1L, SLC7A11, RBM17, HP1BP3, MZT1, MYDGF, FAM89B, COX8A, CMC2, RABL6, SRRM1, H2AX, LMNB2, HMGN1, PAFAH1B3, CD70, TFDP1, EIF3E, TAGLN, NSD2, PTMS, TXNL4A, CCNB1, PTGES3, EIF5A, CALM3, MGLL, MRPL11, ITGA11, DTYMK, TIMP2, HNRNPH1, SELENOM, LRP1, THBS2, HSP90AA1, ARPC5, DNAJC9, PIN1, CTSC, CENPX, HINT2, DNMT1, PLP2, N4BP2L2, CALM1, PYURF, SDC1, MIF, MTCH1, TUBA1C, CCND2, UBE2N, NTMT1, TGFBI, EEF2, RNF5, HMGN3, TRIM59, SPATS2L, HNRNPUL1, MMP2, HIF1A, SERBP1, COA1, NRP2, H4C3, KXD1, TMSB10, SPON2, CD82, RAD21, CRYAB, CENPM, HTRA1, BIRC5, TMPO, CACYBP, CCN2, CTSD, FUS, SFPQ, COL4A1, INHBA, RAC1, KIF22, RANBP1, CBX5, PTN, ENO1, CENPH, CCL2, CYP1B1, TSC22D1, SNRPA1, COL5A1, CSE1L, EMP3, SFRP2, HNRNPM, HMGB1, GMNN, KHDRBS1, PLEKHJ1, TPGS2, TUBA1A, CNIH4, GNB2, USP1, DNAJC8, CKS2, LOX, MT-CO1, CCDC34, UGCG, PPP1CC, YWHAE, LSM2, TMEM106C, SUMO3, SSNA1, ERH, PARP1, TUBA1B, THBS1, SQSTM1, RBMX, SRSF2, LSM8, UBE2I, SRSF3, NASP, H3-3B, APH1A, DDX39A, VCAN, ID1, RNASEH2B, DCXR, RNASEH2A, MCUB, CAV1, IGFBP7, ADISSP, SPDL1, POLD2, HPCAL1, SCD, PA2G4, CCND1, BCAT1, NUCKS1, MYBL2, KIF5B, ELOC, NUDC, FEN1, EMC9, MRPL18, PDCD5, RPL22L1, PRADC1, SULF1, TBCB, MACROH2A1, FTH1, NUPR1, RPL34, PXMP2, LSM5, CBR3, NUCLEOLIN, ITGB1BP1, AEBP1, MRPS34, PRELID1, WNT5A, DDR2, CYC1, CEP15, UBE2H, ANP32B, GADD45GIP1, MZT2A, ODC1, PSIP1, CYCS, LMO4, LRRC59, POLR2J, CITED2, UQCRC1, ADRM1, RALY, PSMD2, SAE1, PSMC3, BTG1, MSX1, RPS26
Column: 11357_2023_829_MOESM4_ESM.xlsx-DE_marker_T2_c3vsall-DE_analysis_of_T2-G2M_cells_with_all_other_senescent_cells

Genes (532): FTL, SSR4, ARF4, NDUFB9, TSPO, CCND1, FUS, UQCR11, BDNF, ACTR3, S100A13, CDKN2B, ACTB, SH3KBP1, TFPT, ANKRD1, CFL1, CCDC80, MYL9, SRGN, YWHAH, MAP4K4, JAG1, CAVIN3, CSTB, CSRP2, CNBP, HLA-B, MYBL2, WDR1, VAT1, EIF4EBP1, SIX1, ATP5PD, PRDX5, SRM, C12orf57, G0S2, HMGA2, RPS12, GLIPR1, MTCH1, TMEM106C, HAX1, PGAM1, IGFBP4, SFRP1, NHP2, PAPPA, PSMB1, SHISA2, GNG11, CNIH3, NAV1, MT-ND1, ENAH, UBB, HMGN3, RHOA, MN1, MGST3, TAGLN2, EREG, GADD45A, HDDC2, CRELD2, AHNAK2, CCN2, BLVRB, CTSD, CPA4, FABP3, EBNA1BP2, COL6A1, MSC, RNF213, EFNA5, HOXB2, CCN1, SYNJ2, ABL2, SFRP2, TMEM54, BIN1, FHL1, SMAD3, SQSTM1, SPP1, COL6A2, PSAP, HNRNPD, KCNG1, SCG5, MORF4L2, CIRBP, NUPR1, ARHGDIB, CHPF, RNF126, MSX1, ZMAT3, PDAP1, PDGFRB, CSRP1, RBCK1, UBE2C, NFIX, CDH6, PDLIM1, C1orf198, AP2M1, RNF24, CD82, MMP24OS, SOX9, GPX1, RPS27L, IGFBP7, PMEPA1, ITM2C, LBH, ATF4, NTN4, COMMD6, GAPDH, SRPX, C19orf53, UBE2S, SMIM29, RPS19, MANF, PALLD, ATP1B1, ATOX1, CXCL12, UBE2J1, RUNX1, SRP9, NTAN1, LMCD1, CEBPB, TMEM158, PITPNC1, SERBP1, PPP1R14A, SERP1, PYCR1, CCL2, CRABP2, HAS2, HMGA1, PPA1, CXXC5, CALD1, GPX4, RPS27, KRT8, EDIL3, OAF, RAC1, SPHK1, POU2F2, MT-CYB, MXRA8, PDCD2, HES4, PERP, GLIPR2, ITGA11, CDH13, SNCA, TAGLN, FAP, C1QBP, SUGCT, CTNNAL1, DPP7, PRNP, ANAPC11, SLC25A3, HNRNPA0, RBPJ, VAMP5, GGCT, EIF4H, TPM1, CD47, PLAUR, JOSD2, SELENOM, PKIG, NUCLEOLIN, SORBS3, CCNC, ITGAE, H2AZ1, GRN, STC2, LGALS3, HNRNPDL, NQO2, TMEM51, DUSP1, IL32, CAVIN1, SERPINH1, POLR2L, PHPT1, KRT18, CASP4, LTBP2, SVIL, RAB34, HSP90AA1, CREB3L1, IRF2BPL, PFDN2, CEP170, CD70, PKIB, LRP1, NR2F2, RRAS2, LIMA1, MGLL, CNN1, SNRNP25, PTMA, GYPC, SOX11, LMO4, DSTN, ARPC1A, BZW2, PTTG1, MRPL18, CD320, NRP2, PHLDA1, SLC25A5, TGFBI, PPP1R18, HMGB1, DYNLT1, IGFBP2, RPS26, SDCBP, ANPEP, SPOCD1, SOCS1, LRRC59, MMP2, PAWR, GRINA, FKBP2, SF3B5, COL1A2, LOXL1, PSMB9, SET, FHL3, PXDC1, BACE2, XBP1, PFDN5, MT-CO3, CD248, NUTF2, FERMT2, UACA, EPAS1, METTL9, HNRNPC, CYC1, SAT2, TGFB1I1, S100A16, RBM3, DSP, CDC42EP1, CD59, TUBB2A, HNRNPA1, WWTR1, KCNMA1, MT2A, EMP1, ACTG2, PDLIM2, KLHDC3, TUSC3, MRPL23, THY1, MT-ND3, CST3, TPM2, AP2S1, CNN2, NPM1, RPL5, BAX, RAB13, CTSB, IER3, COL4A2, OCIAD2, GALNT2, FOXC2, BASP1, SLC16A3, SYT1, ZFP36L1, CETN2, LAPTM4B, ATP6V1F, PCSK1N, SRSF3, FOXS1, HLA-A, TIMP1, CTSC, TPP1, NICOL1, CD63, SLC20A1, CAP1, IFI27L2, ZNF580, ANP32E, LGALS3BP, FBLIM1, LAMP2, TALDO1, HLA-C, CYP1B1, ARF1, RRAGC, ZBTB38, TPT1, TXNDC12, HMGN2, EIF4A2, AMIGO2, ANP32B, RBMX, FLNB, COPRS, TPM4, SPOCK1, GNAI2, MSRB3, PDGFRA, DNAJC15, TIMP3, DCUN1D5, SDF2L1, ARPC2, GLRX5, ATP2B1, RAB31, LGALS1, GAS6, VCL, SPATS2L, ARID5B, COL1A1, SERPINE2, ZNF503, TKT, SDC1, SYNCRIP, TAX1BP3, MRFAP1, POLR2E, CKLF, KRT7, EEF1A1, GSTO1, FAM20C, GTF3C6, MRPL36, IDH2, COL4A1, MVP, FEZ1, CTSA, NOP10, ST3GAL5, RGS4, TDG, DNER, PFDN1, COTL1, APP, BRI3, RSL24D1, DLC1, FN1, CENPV, MLF2, RPL39, B4GALT1, NREP, LAMTOR2, NPC2, TIMM17A, CALM2, FSTL1, NTM, ACTA2, NUCKS1, EMP3, CKS2, RPS28, HOMER3, PTGES3, MT-ND4, ACTG1, MFGE8, SDC2, TGFB1, CDKN1A, AKAP12, SMIM26, PRELID1, TMEM255B, MYC, PTX3, TOMM40, SERF2, FTH1, PLAU, MEST, TPBG, HMOX1, VASP, PCNA, SELENOW, TOMM7, VEGFB, TCP1, RBPMS, ST6GAL2, B2M, GJA1, HMGN1, BEX1, ARPC4, PABPC1, HPCAL1, NUDT14, CAPZB, DGUOK, PAM, CDH11, AK5, ERRFI1, PDLIM7, DCBLD2, EIF5A, GPNMB, CYCS, NGF, NAA10, CD44, KDELR2, ARPC5, LYPD1, NDUFAF8, NEXN, MME, PTP4A2, ATP5F1E, MYL6, HBEGF, ID2, MMP1, VDAC2, FGF5, BUB3, RANBP1, MMP14, TIMP2, MRPS21, MIMS2, ADA, CITED2, POSTN, SEMA3C, SRSF2, MTHFD2, PRSS23, PCOLCE, TGFB2, UBE2L6, TUBA1B, FOXP1, UQCRB, STRAP, ETV1, TOMM22, TUBB2B, FOSL1, SERPINF1, CTSL, ANXA5, EBPL, ECM1, NENF, IRF2BP2, LRP10, EIF4E2, MARCKS, SMS, ODC1, PTMS, RPL4, TPST1, ARSJ, FRMD4A, PPP1R14B, ZYX, AGTRAP, PLPP2, MYH9, RPSA, TMBIM6, MDK, ARHGAP22, ID3, UGDH, HNRNPAB
Column: 11357_2023_829_MOESM4_ESM.xlsx-DE_marker_C3_T2vsall-DE_analysis_of_T2-G2M_cells_with_Proliferative_healthy_MSCs_subtype-3_other_cells_in_cluster_3

Genes (334): THBS1, CALM3, TMPO, SNRPG, CENPM, IGFBP4, CDH6, TPI1, HNRNPD, RAN, NPC2, BANF1, UBE2S, PCLAF, SPARC, KRT18, PTMA, TUBA1B, CENPV, EEF1A1, COTL1, PSIP1, LSM3, UBE2I, MYL9, PSMB3, CENPF, CBX5, HNRNPM, DDIT3, PGAM1, COL1A1, ADISSP, IGFBP3, CENPK, IDI1, TPT1, H4C3, RPL39L, REEP4, SPON2, HMGN2, HSP90AA1, RPS24, TUBB6, HNRNPAB, DUT, SELENOM, GALNT1, IGFBP7, SRSF3, CCNB1, POP7, MRPL12, HMGB1, RRM2, SCD, CNBP, AMIGO2, KCNMA1, TIMP2, SLIRP, LSM7, UBE2N, FABP3, SRSF2, DRAP1, PRDX1, QPRT, MRPL18, SYNPO, ARL6IP1, NME1, ARPC5L, UBE2T, SET, SNRPB, MYBL2, COL11A1, CADM1, MAD2L1, PIN1, SMC2, CDC20, DNMT1, PLAAT3, COL8A1, OPTN, BIRC5, RBM8A, TK1, NREP, CCDC80, CFL1, NNMT, ID3, PCBD1, PRELID1, SPHK1, TRA2B, DNAJC9, NTN4, HSPE1, TGFB2, BICC1, POLR2J, TYMS, HNRNPA2B1, COL4A1, TUBA1A, PPP1CA, FTL, PDCD5, CALM1, COPRS, ARF1, CD320, SOCS1, GINS2, PGRMC2, SEMA5A, MSC, PHF19, EIF5A, PSMC5, CYTL1, CTNNAL1, HNRNPA1, CDKN1A, EIF1, ACTB, CDC25B, ITGA11, KRT7, FSTL1, MMP23B, CACYBP, TUBA1C, TIMM10, NUPR1, FLOT1, MORF4L2, EMC9, H3-3B, MAD2L2, DDX39A, COL1A2, SNRPC, HMGN1, ID4, HNRNPR, PDAP1, NR2F2, MYH9, ZWINT, CCDC34, COL3A1, SORBS2, ERH, RPA3, SNRPF, MSMO1, PARP1, POLE3, PSMC3, HMGB2, UBE2C, CKS2, MACROH2A1, H1-10, USP1, SSRP1, PPM1G, HMG20B, PTTG1, CYP1B1, TUBG1, ILF2, SNRPD3, LPP, YWHAQ, PRMT1, C1orf198, PSMB6, CENPW, BASP1, TUBB, SMS, PSMD2, CCND1, HMGCS1, CCT5, FN1, ADRM1, JPT1, SRRM1, EDIL3, SHISA2, EBNA1BP2, GREM1, ENAH, DEK, DDX46, SRSF7, MRPS34, GMNN, PKM, SPDL1, ARL4C, INHBA, CDKN2B, CYC1, HAPLN1, PSMA7, NUCKS1, NUCLEOLIN, HTRA1, PDLIM3, H2AZ1, DTYMK, KPNA2, RNASEH2A, NASP, CMSS1, UBB, BGN, LSM5, SMC4, FUS, EEF2, CSTB, MAP3K7CL, CDKN3, CENPX, SFRP1, LSM2, RBMX, SIVA1, SAT1, LRRC59, POLR2F, SFPQ, NTMT1, GLRX5, IGFBP2, MT1E, SNRPE, TPX2, CCN2, BRI3, TMSB15A, MZT1, S100A6, THBS2, PPP1CC, AURKAIP1, ITGAV, HNRNPA0, ZMAT3, ID1, ANP32E, KNSTRN, SRSF9, ATP6V0E1, UGCG, CDK4, TPM3, SAE1, FOSL1, PRXL2A, MT2A, ARID5B, H2AZ2, STOML2, RNPS1, CKS1B, RPS26, CKAP2, LSM4, TSC22D1, H2AX, RPL7, CCNB2, SMARCB1, SNRPA1, HNRNPH3, PTGES3, HMGB3, CENPN, TFDP1, NUDC, COL5A1, PA2G4, EIF3E, SERBP1, COL5A2, AXL, PAPPA, CEMIP, TUBB4B, ANP32B, LMNA, HMGA1, CHCHD2, MRPL22, STMN1, BCL2L12, ENO1, LMCD1, SNRPD1, MARCKSL1, NUDT1, CBX1, BAMBI, CLIC1, FTH1, FABP5, TOMM40, FBN1, POSTN, NHP2, UHRF1, RPL9, CCND2, RANBP1, VAT1, HNRNPH1, DDR2, GGH, UQCRB, CALD1, VCAN, SRI, YWHAH
Column: 11357_2023_829_MOESM4_ESM.xlsx-DE_marker_healthyMSCs_subtype3-DE_analysis_of_Proliferative_healthy_MSCs_subtype-3_with_all_other_young_MSCs_other_T0_cells

Genes (31): RPS3A, RPL9, RPL11, RPL10A, RPL13A, RPL12, RPL7, EEF1A1, RPS2, RPS14, RPL8, RPS18, RPS7, RPS6, RPL14, RPS9, RPL3, RPL10, RPL6, RPL15, RPS5, RPS3, RPL13, RACK1, RPL7A, RPL18, RPL19, RPL4, SLC25A6, RPL5, RPS4X
Column: 11357_2023_829_MOESM5_ESM.xlsx-Genes_module-Module1; 11357_2023_829_MOESM5_ESM.xlsx-ORA_Module1-Unnamed_1

Genes (18): RPS19, RPLP1, RANBP1, TPI1, SNRPB, LGALS1, PSMA7, ANXA2, FTH1, BRI3, RPS17, EIF5A, TMSB4X, RPL28, RPS26, RPS27, PTMA, TUBA1B
Column: 11357_2023_829_MOESM5_ESM.xlsx-Genes_module-Module2; 11357_2023_829_MOESM5_ESM.xlsx-ORA_Module2-Unnamed_1

Genes (29): PRDX1, EEF1B2, RPL23, RPS20, IGFBP2, RPSA, RPS15A, RPS10, RPL36A, RPL34, RPL35, RPS15, RPS29, EIF3E, RPL32, CFL1, RPL39, CD63, PFN1, RPL38, ENO1, RPL31, RPS23, RPL37, RPL21, RPS27A, TUBA1A, RPS24, PKM
Column: 11357_2023_829_MOESM5_ESM.xlsx-Genes_module-Module3; 11357_2023_829_MOESM5_ESM.xlsx-ORA_Module3-Unnamed_1

Genes (8): STMN1, NUCKS1, HMGN2, TK1, PTTG1, BIRC5, CKS1B, DTYMK
Column: 11357_2023_829_MOESM5_ESM.xlsx-Genes_module-Module4

Genes (8): LOXL2, VCAN, COL5A1, S100A16, HMGA2, SPARC, SFRP1, COL1A1
Column: 11357_2023_829_MOESM5_ESM.xlsx-Genes_module-Module5

Genes (12): COL4A1, RPS28, COL4A2, RPLP2, PAPPA, TMSB10, SKP1, RPL37A, RPS12, EIF1, LAPTM4A, HMGA1
Column: 11357_2023_829_MOESM5_ESM.xlsx-Genes_module-Module6

Genes (5): UBE2C, CENPF, CDC20, CDKN3, TPX2
Column: 11357_2023_829_MOESM5_ESM.xlsx-Genes_module-Module7

Genes (568): KLF10, ITPR2, UBAP2, ST6GALNAC4, GPR108, ZBED5, PRCP, PRKG1, COQ2, CDKN3, BTBD6, IMPACT, DNAJC2, NUCB1, SRR, UPF2, SUCO, SLC12A4, POLR1H, UCHL5, SRGN, ODF2, WDFY2, NR2C2, UBE2W, BLMH, FMC1, TXLNA, CMC1, C1orf54, MOB1B, DYNLL2, ARHGEF1, NELFCD, FH, C11orf68, TUBE1, CHML, SPG7, DYNC2I1, RBMS2, MYO1E, SCYL1, TTC39C, MRM2, LRRC28, GPR161, IMMP1L, MICU1, LDAF1, EFS, HADH, DOLK, ALKBH4, SLC35D2, NOL4L, ATF6, CALCOCO1, RNF4, KHSRP, GPT2, JMJD8, PTPN2, HERC2, REV3L, MTURN, HTATSF1, TSNAX, NSF, SPATA20, WDR45, EPC1, FZR1, TTL, MRPS28, GCC2, CPNE2, TMEM64, DIS3, POGLUT1, ADSS2, SDHAF3, SFXN1, RELB, ZNF652, TPRA1, PGGT1B, UBP1, TENT4B, SUPT3H, TBL1X, GTF2F1, SMAD5, MEX3A, SWAP70, GTF3C1, CTTNBP2NL, HS2ST1, TMEM41B, CTBS, EPB41L2, LARP4, GMPPA, TSR1, TNRC6A, BOLA1, SRP68, NISCH, KCTD10, INPPL1, IMMP2L, ARSB, NDUFAF1, SMAD3, KHDC4, CCDC88A, KLHDC8B, CTDSPL2, MBD4, LRCH3, NDUFS2, CDK19, NXN, GTF2A1, OCEL1, ZNF609, ACOX1, VPS53, UTP14C, LEO1, TNPO2, SMG5, GLT8D1, FRS2, LPIN2, MAPK12, SLC39A3, SETX, CNTLN, PRCC, UNC5B, PCED1A, APBB2, ELMOD2, WWC3, BYSL, NDEL1, TMEM101, TZMP1, PTBP3, ST6GALNAC6, TACC2, RPS6KA3, IRAK1, EPHB4, BCS1L, OXR1, BCAS4, PIGC, TMEM120A, CBL, KPNA6, RHOD, CLPTM1, PRR5, EIF5AL1, ARHGEF40, NNT, FSD1, ZC3H4, DPP3, KIF3C, USP10, CFAP410, FAM199X, EIF4G3, LAP3, MEGF8, MTCL1, RAB35, RNF41, KPNA1, ELF1, C1orf35, LIN7C, NUP153, PEX39, FAM217B, ZBED1, SIL1, DERA, KIN, LPCAT4, RPP25L, NUP58, FAM89A, FMNL3, CTDSPL, SRGAP2C, ARMCX2, EIF2B3, GRAMD1A, AK3, POGZ, RTL6, BLOC1S6, FYRD1, RTCA, AGAP3, INTS1, NSMCE2, ASMTL, AGO1, MED15, MPV17L2, ACAP3, HCCS, KDM3B, SLC6A9, MINPP1, PRP4K, CEBPZOS, POFUT4, CLIP3, HSPA13, TUT4, KMT2C, ANKRD50, MTAP, ABHD4, MRPL58, TST, MTMR6, DFFA, TBCC, CLDND1, RAD51C, SMIM13, CEP290, ZNF830, RNF8, WDR5, EIF5A2, KDM5A, CCDC92, TDP2, ISG20L2, CYB5D2, TNS2, ZNF292, FAM171A1, NHLRC3, LYSET, ROGDI, TMEM42, PSORS1C1, PDPR, WIPF2, HELZ, NCAPH2, ZBTB7A, ACAP2, DAAM2, SART1, PNPLA4, HERC1, RIOK3, SCYL2, SSBP2, FAIM, SUMF1, DMAP1, UBN1, VPS13C, FNDC3A, NSD1, NAA25, GRB10, LGALS8, LRFN4, RFT1, GTF2B, MAGEF1, GLI2, MRPL50, MYPOP, MTERF4, ARHGAP10, TCHP, NOC4L, G3BP2, CREG1, REPIN1, CARD10, CLIP4, CDK13, MTCL2, CPNE3, CERS2, LIMK2, SEPHS1, SLC44A2, LIX1L, ADPRS, CSKMT, KALRN, ELP2, DACT1, CPSF7, H2BC5, VPS35L, DHRS12, EVL, SLC25A23, TMEM245, CDKN1C, TRIP10, RREB1, NPLOC4, CBR4, PLPPR2, CTCF, ATXN2, NMRK1, MAP3K7, FBXO21, MORN2, PCF11, TRIM37, SMARCD3, DGCR6, DCP2, RAB11FIP5, TRMT1, GXYLT2, ATF7IP, IPO9, DHRS1, DPAGT1, RASA3, SUGP2, PRPSAP2, MSL1, ABLIM1, TNFSF12, TLCD5, NKIRAS2, PLPP4, NRM, TBC1D9, LEPROTL1, ITSN2, RAP2C, LPGAT1, CD2AP, SNAPC2, DCAF6, B4GALT2, PWWP2A, GPX7, BAMBI, C15orf40, FAM168B, PRKACB, TAF15, UHRF1, CHD2, TRUB2, RCAN3, SESTD1, P4HTM, RYK, KIAA2013, TRAK1, PANK2, NCLN, RAB5A, CERT1, AFG3L2, RNF146, KDM1A, RBFA, RBM12, NOM1, SDHD, DCTN6, MAGEH1, CCDC51, ALPK2, TMEM184B, RCOR3, TMEM43, RABGGTA, ST3GAL2, TOR3A, ASB1, TMEM170A, EFTUD2, RARS2, GPR180, PLCB3, ZCCHC7, ATP6V0A1, VPS72, AMDHD2, ZBTB44, B9D2, E2F3, PTAR1, DIAPH1, NUDT3, EEF1AKMT1, EFCAB14, KIAA0232, HARS1, FURIN, RAB27A, MOSMO, PYCR2, SLC10A3, PPP2R5C, AP3M2, DUS1L, YBEY, PIERCE1, HOMER1, NUMB, POM121C, USB1, PRR14L, SIRPA, NAGLU, CAMK1, DCAF12, SPSB2, KLHL36, REXO4, ACP2, ABHD14A, MMGT1, ERICH1, FSAF1, U2AF2, CYREN, CCDC174, ELAC2, RBM10, DUSP11, THAP7, KIAA0930, POLR2D, CYB561D2, CHAC1, ZNF618, ARID4A, NOA1, ARV1, BPHL, COMMD1, HDIP1, CLN8, TMED5, DCAF10, RAB29, GDF11, RTL8B, ZFX, SS18, MAGI1, CAPN7, ANKH, CPSF4, SYT11, HNRNPLL, PRPF4, HIPK1, EGFL7, PET117, CLINT1, STAT3, ERAL1, FAM120AOS, DCAF11, TNPO3, PTPRM, TMEM65, AHDC1, ELP6, ATP9A, RNASET2, MAK16, SLC30A5, AKAP8L, SHPRH, CNOT12, DLG5, AIFM1, HIVEP3, DDX50, PHAX, EMC10, CAD, PNO1, RNF141, MRPL44, CIB2, APC, ZCCHC3, CCDC186, NMRAL1, GPANK1, COL27A1, UBL4A, KEAP1, TMEM25, FRMD8, GPATCH2L, MECP2, RARA, ARID4B, GRWD1, SOX12, PDS5B, UTP6, TBL2, POLR1C, HABP4, PPIE, NPRL3, ERC1, LNPK, ACO1, RHBDF1, HSD11B1L, EFR3A, TRAF5, CDK12, YAE1, GAA, STXBP3, MTMR9, CEP350, SDHAF2, ACTR1B, NFATC4, MRPS31, CS, HPS1, PRPF8, TMX4, RFTN1, HDAC7, PLXNA1, ENDOV, WDR74, FAH, TBC1D16, ALG1, NUB1, KLF3, SF3B3, SLC35D1, PCSK1N, CDC42BPB, GRK6, ACAA1, RERE, NOL11
Column: 11357_2023_829_MOESM6_ESM.xlsx-Sheet1-Unnamed_0

Paper: PMC10828319 (part 2 of 2)
